Paper: PMC7413371
Source: Rummagene, which extracts columns of genes from supplementary tables. Genes are given as human symbols even where the study used another organism, and not in the table's order.

Column: 41467_2020_Article_17673.nxml--Gene
Caption: 14 genes with consistent directions of association for the DNA methylation–gene expression–PrCa pathway (Table **3**)  Associations showing consistent direction of effect for the methylation–gene expression–prostate cancer risk pathwayAssociation P valueMDM4NUCKS1PM20D1UpstreamVAMP5PDK1DownstreamCFAP44GPR160TRIM26IntronicMICBLY6G5CUHRF1BP1ZDHHC7VPS53MCAT
Genes (18): VAMP8, MCAT, ZDHHC7, PDK1, BAIAP2L1, TRIM26, VAMP5, VPS53, NUCKS1, PM20D1, MDM4, CFAP44, LY6G5C, C4B, NCOA4, MICB, GPR160, BLTP3A

Column: 41467_2020_Article_17673.nxml--Associated_gene
Genes (14): VPS53, LY6G5C, MICB, GPR160, PDK1, MCAT, VAMP5, NUCKS1, ZDHHC7, TRIM26, CFAP44, PM20D1, MDM4, BLTP3A
